Paper: PMC7168759
Gene lists read by software from the paper's tables and supplementary files (Rummagene). Names were converted to human gene symbols, whatever the organism studied; row order is not kept.

Column: v1.xml-Table_1-symbol
Genes (18): ATPAF2, DNAJC19, HSPE1-MOB4, C2orf69, LETM2, HSPA9, SMDT1, NT5DC2, COA8, HSPE1, ABCB9, PCCB, DNAJA3, FOXO3, MTRFR, COQ10B, NDUFA6, HSPD1

Column: v1.xml-Table_2-Unnamed_0
Genes (8): SMDT1, ATPAF2, FOXO3, HSPE1-MOB4, NDUFA6, DNAJA3, HSPA9, PCCB
